Paper: PMC10777671
Gene lists read by software from the paper's tables and supplementary files (Rummagene). Names were converted to human gene symbols, whatever the organism studied; row order is not kept.

Column: bvad153.nxml--Gene
Caption: and 1 (1%) had a POLD1 variant. Details of these variants are listed in **Table 3**  Details of genetic variants identified in 22 of the boysAMHRANOS1ARCHD7FGFR1NR5A1POLD1SRD5A2
Genes (8): POLD1, AR, ANOS1, AMHR2, SRD5A2, NR5A1, FGFR1, CHD7
